Paper: PMC8773038
Source: Rummagene, which extracts columns of genes from supplementary tables. Genes are given as human symbols even where the study used another organism, and not in the table's order.

Column: biomedicines-10-00012.nxml--Unnamed_7
Genes (7): COL9A3, FBN1, FLNA, KCNT1, KLHL7, MYH14, USH2A
